Gene lists read by software from the paper's tables and supplementary files (Rummagene). Names were converted to human gene symbols, whatever the organism studied; row order is not kept.

Genes (9): ATP10A AZU1 CLCN7 CRELD1 LY6G5C NAALADL1 NDOR1 NELFB UCN
Column: 43856_2025_1044_MOESM7_ESM.xlsx-Supp_Data_4-Unnamed_3; 43856_2025_1044_MOESM7_ESM.xlsx-Supp_Data_4-Unnamed_8

Genes (19): AMFR AP2A2 COL9A3 EIF3M EPB41L3 GDF7 KLHL21 LIMK1 MYT1L OR7C2 PON3 PRKCA PXDC1 RARG SHANK3 TCN2 TSTD2 ZNF544 ZNF787
Column: 43856_2025_1044_MOESM17_ESM.xlsx-Supp_Data_14-Unnamed_8

Paper: PMC12313909
